Paper: PMC8131230
Source: Rummagene, which extracts columns of genes from supplementary tables. Genes are given as human symbols even where the study used another organism, and not in the table's order.

Column: v1.xml-Table_1-Cytokine
Genes (5): IL10 IL15 IL2 IL18 IL17A

Column: v1.xml-Table_3-Target
Genes (7): VSIR ENTPD1 CD96 CTLA4 CD160 TIGIT BTLA
